Paper: PMC11977351
Gene lists read by software from the paper's tables and supplementary files (Rummagene). Names were converted to human gene symbols, whatever the organism studied; row order is not kept.

Column: evcna-6-1-141-SupplementaryMaterials.xlsx-Table_S1_total_markers-Unnamed_0
Genes (767): ABHD14B, ABI3BP, ACSL1, ACTB, ACTG1, ACTN1, ADAM12, ADH1B, ADI1, ADIRF, ADM, AHNAK, AK1, AK2, AKAP12, AKAP9, AKR1A1, AKR1B1, AKR1B10, AKR1C1, AKR1C3, ALDOA, ALG3, ALKBH7, ANGPTL2, ANKRD11, ANPEP, ANXA1, ANXA2, AP2S1, APP, APRT, ARF1, ARF4, ARHGAP18, ARL1, ARL2, ARPC1A, ARPC1B, ARPC3, ARPC5, ASNS, ASPH, ATG101, ATG3, ATOX1, ATP2B1, ATP5F1B, ATP5F1E, ATP5IF1, ATP5MC1, ATP5MC2, ATP5ME, ATP5MF, ATP5MG, ATP5MK, ATP5PD, ATP5PF, ATP5PO, ATP6V0B, ATP6V1F, ATRX, AURKAIP1, BANF1, BASP1, BBLN, BCAP31, BGN, BLOC1S1, BLVRB, BLZF1, BSG, BTF3, BTG1, BUD31, C12orf57, C19orf53, C1R, C1S, C1orf122, CADM3, CALD1, CALM2, CALR, CANX, CAP1, CAPG, CAPZB, CAV1, CAVIN1, CCDC124, CCDC47, CCDC80, CCN1, CCN2, CCN5, CCND1, CCPG1, CCT6A, CD151, CD320, CD59, CD63, CD99, CDC37, CDC42EP2, CDH11, CDH2, CDK2AP2, CDKN1A, CELF2, CFL1, CH25H, CHCHD2, CHI3L1, CHLSN, CHMP2B, CIAO2B, CIB1, CLDN11, CLIC1, CLIC4, CLPP, CLU, CNIH1, CNN2, CNN3, COL11A1, COL12A1, COL14A1, COL1A1, COL1A2, COL3A1, COL4A2, COL5A1, COL5A2, COL6A1, COL6A2, COL6A3, COL8A1, COPB2, COPE, COPS6, COPS9, COPZ1, CORO1B, COX4I1, COX5A, COX5B, COX6A1, COX6B1, COX6C, COX7A1, COX7A2, COX7B, COX7C, COX8A, COXFA4, CRABP2, CREB3, CREB3L1, CRIP2, CRTAP, CSNK2B, CTSC, CTSD, CTSK, CUTA, CXCL1, CXCL12, CYB561D2, CYBA, CYBRD1, CYCS, CYP1B1, DAB2, DAD1, DBI, DCAF13, DCBLD2, DCN, DCTN3, DDAH1, DDIT3, DDT, DDX18, DDX46, DERL1, DKK1, DLC1, DNAJB11, DNAJB4, DNAJC10, DNAJC2, DNAJC3, DPT, DRAP1, DUSP23, DYNLRB1, EBNA1BP2, ECH1, ECHS1, ECM1, EDF1, EEA1, EEF1D, EIF3F, EIF3G, EIF3I, EIF3K, EIF4EBP1, EIF4G2, EIF5, EIF6, ELOB, ELOVL5, EMC4, EMP1, EMP3, ENO1, EPB41L2, EPRS1, ERCC1, ERI3, ETFB, ETHE1, F2R, FABP3, FADS1, FADS2, FAM177A1, FAM20A, FAP, FAU, FBLN1, FBLN2, FBN1, FGF7, FIBP, FILIP1L, FIS1, FKBP1A, FKBP2, FKBP5, FKBP8, FLNA, FLNB, FN1, FOS, FOXP1, FRMD6, FSTL1, FTL, FUT8, FXYD5, G6PD, GAPDH, GAR1, GAS6, GBE1, GET3, GFPT1, GFUS, GHITM, GJA1, GLIPR1, GLRX, GLS, GMPPA, GNG11, GOLGA2, GOLGA4, GOLGB1, GOSR1, GPC6, GPNMB, GPX1, GPX4, GSTK1, GSTM3, GSTO1, GSTP1, GUK1, GYPC, H2AZ1, HERPUD1, HIF1A, HIGD1A, HIGD2A, HINT1, HLA-A, HLA-B, HLA-C, HM13, HMOX1, HNRNPU, HSBP1, HSP90B1, HSPA5, HSPA9, HSPB1, HTRA1, HYOU1, IDH1, IFI16, IFI27, IFI27L2, IFITM3, IGF2BP2, IGFBP3, IGFBP4, IGFBP6, IGFBP7, IL1R1, IL32, IL6ST, IMP4, INHBA, INSIG1, ISOC2, ITGB1, JOSD2, KDELR2, KDELR3, KRT10, KTN1, LAMA4, LAMB1, LAMC1, LAMTOR1, LAMTOR2, LAMTOR5, LDHA, LDHB, LGALS1, LIMA1, LMAN1, LMAN2, LMCD1, LMO7, LOX, LRP1, LSM3, LSM4, LSM7, LSP1, LTBP2, LUM, LY6E, MACF1, MAGEH1, MAGOH, MAGOHB, MANF, MAP1A, MAP1LC3B, MAP4K4, MARCKS, MCTS1, MDH2, MDK, MED10, MED8, METTL26, MFAP4, MFAP5, MFF, MFSD2A, MGST3, MIA3, MICOS10, MICOS13, MIEN1, MIF, MLF2, MLST8, MME, MMP14, MMP2, MPC1, MPG, MRC2, MRPL12, MRPL17, MRPL2, MRPL28, MRPL37, MRPL52, MRPL55, MRPS18A, MRPS2, MRPS21, MRPS7, MT-ATP6, MT-ND2, MT-ND4, MT-ND5, MT1E, MT2A, MXRA8, MYDGF, MYG1, MYH9, MYL12A, MYL12B, MYL6, MYL9, MYO1B, MYO1C, NAA10, NAA38, NABP2, NAP1L1, NAPA, NAV1, NDUFA1, NDUFA11, NDUFA13, NDUFA3, NDUFA6, NDUFAB1, NDUFAF3, NDUFB10, NDUFB11, NDUFB2, NDUFB3, NDUFB7, NDUFB9, NDUFS5, NDUFS6, NDUFS7, NDUFS8, NDUFV1, NEDD8, NEK2, NELFE, NEXN, NFIX, NHP2, NID1, NKAP, NME1, NNMT, NOL7, NOP10, NOP58, NPC2, NPRL2, NQO1, NSMCE1, NTM, NUBP2, NUCB2, NUCLEOLIN, NUDT21, OAZ1, OLFML3, OSBPL8, OST4, OXA1L, P4HA1, P4HB, PALLD, PCMT1, PCMTD1, PCOLCE, PDGFRA, PDGFRB, PDIA3, PDIA6, PDLIM7, PDZD11, PFDN5, PFN1, PGAM1, PGD, PGK1, PHB1, PHB2, PHGDH, PHPT1, PIK3R1, PIR, PKM, PLAAT3, PLAC9, PLD3, PLEC, PLIN2, PLP2, PLPP3, PLPP5, PLS3, PLTP, PLXDC2, PNKD, PNRC1, PODN, POLD4, POLE3, POLR2E, POLR2L, POSTN, PPDPF, PPIA, PPP1R11, PPP1R15A, PRDX1, PRDX2, PRDX4, PRDX5, PRDX6, PRMT1, PRNP, PRR13, PRRX1, PRSS23, PSAP, PSMA5, PSMB1, PSMB11, PSMB3, PSMB5, PSMB6, PSMC4, PSMD13, PSMD7, PSMD8, PSME2, PTGDS, PTGR1, PTMS, PTX3, PYCR1, QPRT, RAB31, RABAC1, RACK1, RAI14, RALA, RAN, RARRES2, RB1CC1, RBP1, RBX1, RCN3, RER1, RHOBTB3, RHOC, RND3, RNF181, RNH1, RNMT, ROCK1, ROMO1, RPL10, RPL10A, RPL11, RPL12, RPL14, RPL18, RPL18A, RPL19, RPL22L1, RPL26, RPL28, RPL29, RPL32, RPL35, RPL36, RPL36A, RPL41, RPL6, RPL7A, RPL8, RPLP1, RPS10, RPS12, RPS13, RPS15, RPS15A, RPS18, RPS19, RPS20, RPS21, RPS23, RPS24, RPS25, RPS26, RPS27A, RPS27L, RPS28, RPS3, RPS3A, RPS4X, RPS5, RPS6, RPS9, RPSA, RPSA2, RRBP1, RTRAF, S100A10, S100A11, S100A13, S100A16, S100A4, S100A6, SAMM50, SAR1B, SAT1, SCD, SCRG1, SDF2L1, SEC11C, SEC13, SEC61A1, SEC61B, SEC61G, SEL1L, SELENOK, SELENOM, SELENOP, SELENOS, SELENOW, SERF2, SERP1, SERPINE1, SERPINE2, SERPINF1, SERPING1, SF3B6, SH3BGRL3, SH3PXD2A, SIVA1, SKP1, SLC1A5, SLC25A5, SLC25A6, SLC35E1, SLC3A2, SLC7A11, SLFN5, SNRPC, SNRPD2, SNU13, SNX17, SOD1, SOD2, SON, SOX4, SPCS1, SPOCK1, SPON2, SPSB3, SPTAN1, SPTBN1, SPTY2D1, SQSTM1, SRA1, SRP14, SRP54, SRPRA, SRPRB, SSBP1, SSC5D, SSR2, SSR4, ST13, SUCO, SULF1, SWI5, TAF1D, TAGLN, TAGLN2, TALDO1, TCEA1, TCF4, TCP1, TEAD1, TECR, TFPI2, TGFBI, TGFBR2, THBS1, THBS2, THY1, TIMM13, TIMM8B, TIMP1, TIMP2, TIMP3, TKT, TLN1, TM9SF2, TMA7, TMCO1, TMED3, TMEM119, TMEM141, TMEM147, TMEM179B, TMEM205, TMEM208, TMEM219, TMEM258, TMF1, TMSB10, TMSB4X, TNFRSF12A, TPI1, TPM1, TPM2, TPM3, TPM4, TRA2B, TRAPPC1, TRAPPC2L, TRMT112, TSC22D3, TSPAN4, TSPO, TUBA1B, TWF2, TXN, TXNDC17, TXNRD1, U2AF1, UACA, UBA52, UBE2B, UBE2L6, UBL5, UCHL1, UFC1, UFM1, UQCR10, UQCRH, UQCRQ, URM1, USP53, VCAN, VCL, VDAC2, VGLL3, VKORC1, VPS25, WDR45, WDR83OS, XAF1, YBX1, YIF1A, YIF1B, YIPF2, YIPF5, YME1L1, YWHAZ, ZC3H15, ZCCHC17, ZCCHC7, ZEB1, ZFP36L1, ZMAT3, ZNF106, ZNHIT1, ZNRD2, ZYX

Column: evcna-6-1-141-SupplementaryMaterials.xlsx-Table_S1_total_markers-gene
Genes (764): ABHD14B, ABI3BP, ACSL1, ACTB, ACTG1, ACTN1, ADAM12, ADH1B, ADI1, ADIRF, ADM, AHNAK, AK1, AK2, AKAP12, AKAP9, AKR1A1, AKR1B1, AKR1C1, AKR1C3, ALDOA, ALG3, ALKBH7, ANGPTL2, ANKRD11, ANPEP, ANXA1, ANXA2, AP2S1, APP, APRT, ARF1, ARF4, ARHGAP18, ARL1, ARL2, ARPC1A, ARPC1B, ARPC3, ARPC5, ASNS, ASPH, ATG101, ATG3, ATOX1, ATP2B1, ATP5F1B, ATP5F1E, ATP5IF1, ATP5MC1, ATP5MC2, ATP5ME, ATP5MF, ATP5MG, ATP5MK, ATP5PD, ATP5PF, ATP5PO, ATP6V0B, ATP6V1F, ATRX, AURKAIP1, BANF1, BASP1, BBLN, BCAP31, BGN, BLOC1S1, BLVRB, BLZF1, BSG, BTF3, BTG1, BUD31, C12orf57, C19orf53, C1R, C1S, C1orf122, CADM3, CALD1, CALM2, CALR, CANX, CAP1, CAPG, CAPZB, CAV1, CAVIN1, CCDC124, CCDC47, CCDC80, CCN1, CCN2, CCN5, CCND1, CCPG1, CCT6A, CD151, CD320, CD59, CD63, CD99, CDC37, CDC42EP2, CDH11, CDH2, CDK2AP2, CDKN1A, CELF2, CFL1, CH25H, CHCHD2, CHI3L1, CHLSN, CHMP2B, CIAO2B, CIB1, CLDN11, CLIC1, CLIC4, CLPP, CLU, CNIH1, CNN2, CNN3, COL11A1, COL12A1, COL14A1, COL1A1, COL1A2, COL3A1, COL4A2, COL5A1, COL5A2, COL6A1, COL6A2, COL6A3, COL8A1, COPB2, COPE, COPS6, COPS9, COPZ1, CORO1B, COX4I1, COX5A, COX5B, COX6A1, COX6B1, COX6C, COX7A1, COX7A2, COX7B, COX7C, COX8A, COXFA4, CRABP2, CREB3, CREB3L1, CRIP2, CRTAP, CSNK2B, CTSC, CTSD, CTSK, CUTA, CXCL1, CXCL12, CYB561D2, CYBA, CYBRD1, CYCS, CYP1B1, DAB2, DAD1, DBI, DCAF13, DCBLD2, DCN, DCTN3, DDAH1, DDIT3, DDT, DDX18, DDX46, DERL1, DKK1, DLC1, DNAJB11, DNAJB4, DNAJC10, DNAJC2, DNAJC3, DPT, DRAP1, DUSP23, DYNLRB1, EBNA1BP2, ECH1, ECHS1, ECM1, EDF1, EEA1, EEF1D, EIF3F, EIF3G, EIF3I, EIF3K, EIF4EBP1, EIF4G2, EIF5, EIF6, ELOB, ELOVL5, EMC4, EMP1, EMP3, ENO1, EPB41L2, EPRS1, ERCC1, ERI3, ETFB, ETHE1, F2R, FABP3, FADS1, FADS2, FAM177A1, FAM20A, FAP, FAU, FBLN1, FBLN2, FBN1, FGF7, FIBP, FILIP1L, FIS1, FKBP1A, FKBP2, FKBP5, FKBP8, FLNA, FLNB, FN1, FOS, FOXP1, FRMD6, FSTL1, FTL, FUT8, FXYD5, G6PD, GAPDH, GAR1, GAS6, GBE1, GET3, GFPT1, GFUS, GHITM, GJA1, GLIPR1, GLRX, GLS, GMPPA, GNG11, GOLGA2, GOLGA4, GOLGB1, GOSR1, GPC6, GPNMB, GPX1, GPX4, GSTK1, GSTM3, GSTO1, GSTP1, GUK1, GYPC, H2AZ1, HERPUD1, HIF1A, HIGD1A, HIGD2A, HINT1, HLA-A, HLA-B, HLA-C, HM13, HMOX1, HNRNPU, HSBP1, HSP90B1, HSPA5, HSPA9, HSPB1, HTRA1, HYOU1, IDH1, IFI16, IFI27, IFI27L2, IFITM3, IGF2BP2, IGFBP3, IGFBP4, IGFBP6, IGFBP7, IL1R1, IL32, IL6ST, IMP4, INHBA, INSIG1, ISOC2, ITGB1, JOSD2, KDELR2, KDELR3, KRT10, KTN1, LAMA4, LAMB1, LAMC1, LAMTOR1, LAMTOR2, LAMTOR5, LDHA, LDHB, LGALS1, LIMA1, LMAN1, LMAN2, LMCD1, LMO7, LOX, LRP1, LSM3, LSM4, LSM7, LSP1, LTBP2, LUM, LY6E, MACF1, MAGEH1, MAGOH, MAGOHB, MANF, MAP1A, MAP1LC3B, MAP4K4, MARCKS, MCTS1, MDH2, MDK, MED10, MED8, METTL26, MFAP4, MFAP5, MFF, MFSD2A, MGST3, MIA3, MICOS10, MICOS13, MIEN1, MIF, MLF2, MLST8, MME, MMP14, MMP2, MPC1, MPG, MRC2, MRPL12, MRPL17, MRPL2, MRPL28, MRPL37, MRPL52, MRPL55, MRPS18A, MRPS2, MRPS21, MRPS7, MT-ATP6, MT-ND2, MT-ND4, MT-ND5, MT1E, MT2A, MXRA8, MYDGF, MYG1, MYH9, MYL12A, MYL12B, MYL6, MYL9, MYO1B, MYO1C, NAA10, NAA38, NABP2, NAP1L1, NAPA, NAV1, NDUFA1, NDUFA11, NDUFA13, NDUFA3, NDUFA6, NDUFAB1, NDUFAF3, NDUFB10, NDUFB11, NDUFB2, NDUFB3, NDUFB7, NDUFB9, NDUFS5, NDUFS6, NDUFS7, NDUFS8, NDUFV1, NEDD8, NELFE, NEXN, NFIX, NHP2, NID1, NKAP, NME1, NNMT, NOL7, NOP10, NOP58, NPC2, NPRL2, NQO1, NSMCE1, NTM, NUBP2, NUCB2, NUCLEOLIN, NUDT21, OAZ1, OLFML3, OSBPL8, OST4, OXA1L, P4HA1, P4HB, PALLD, PCMT1, PCMTD1, PCOLCE, PDGFRA, PDGFRB, PDIA3, PDIA6, PDLIM7, PDZD11, PFDN5, PFN1, PGAM1, PGD, PGK1, PHB1, PHB2, PHGDH, PHPT1, PIK3R1, PIR, PKM, PLAAT3, PLAC9, PLD3, PLEC, PLIN2, PLP2, PLPP3, PLPP5, PLS3, PLTP, PLXDC2, PNKD, PNRC1, PODN, POLD4, POLE3, POLR2E, POLR2L, POSTN, PPDPF, PPIA, PPP1R11, PPP1R15A, PRDX1, PRDX2, PRDX4, PRDX5, PRDX6, PRMT1, PRNP, PRR13, PRRX1, PRSS23, PSAP, PSMA5, PSMB1, PSMB3, PSMB5, PSMB6, PSMC4, PSMD13, PSMD7, PSMD8, PSME2, PTGDS, PTGR1, PTMS, PTX3, PYCR1, QPRT, RAB31, RABAC1, RACK1, RAI14, RALA, RAN, RARRES2, RB1CC1, RBP1, RBX1, RCN3, RER1, RHOBTB3, RHOC, RND3, RNF181, RNH1, RNMT, ROCK1, ROMO1, RPL10, RPL10A, RPL11, RPL12, RPL14, RPL18, RPL18A, RPL19, RPL22L1, RPL26, RPL28, RPL29, RPL32, RPL35, RPL36, RPL36A, RPL41, RPL6, RPL7A, RPL8, RPLP1, RPS10, RPS12, RPS13, RPS15, RPS15A, RPS18, RPS19, RPS20, RPS21, RPS23, RPS24, RPS25, RPS26, RPS27A, RPS27L, RPS28, RPS3, RPS3A, RPS4X, RPS5, RPS6, RPS9, RPSA, RPSA2, RRBP1, RTRAF, S100A10, S100A11, S100A13, S100A16, S100A4, S100A6, SAMM50, SAR1B, SAT1, SCD, SCRG1, SDF2L1, SEC11C, SEC13, SEC61A1, SEC61B, SEC61G, SEL1L, SELENOK, SELENOM, SELENOP, SELENOS, SELENOW, SERF2, SERP1, SERPINE1, SERPINE2, SERPINF1, SERPING1, SF3B6, SH3BGRL3, SH3PXD2A, SIVA1, SKP1, SLC1A5, SLC25A5, SLC25A6, SLC35E1, SLC3A2, SLC7A11, SLFN5, SNRPC, SNRPD2, SNU13, SNX17, SOD1, SOD2, SON, SOX4, SPCS1, SPOCK1, SPON2, SPSB3, SPTAN1, SPTBN1, SPTY2D1, SQSTM1, SRA1, SRP14, SRP54, SRPRA, SRPRB, SSBP1, SSC5D, SSR2, SSR4, ST13, SUCO, SULF1, SWI5, TAF1D, TAGLN, TAGLN2, TALDO1, TCEA1, TCF4, TCP1, TEAD1, TECR, TFPI2, TGFBI, TGFBR2, THBS1, THBS2, THY1, TIMM13, TIMM8B, TIMP1, TIMP2, TIMP3, TKT, TLN1, TM9SF2, TMA7, TMCO1, TMED3, TMEM119, TMEM141, TMEM147, TMEM179B, TMEM205, TMEM208, TMEM219, TMEM258, TMF1, TMSB10, TMSB4X, TNFRSF12A, TPI1, TPM1, TPM2, TPM3, TPM4, TRA2B, TRAPPC1, TRAPPC2L, TRMT112, TSC22D3, TSPAN4, TSPO, TUBA1B, TWF2, TXN, TXNDC17, TXNRD1, U2AF1, UACA, UBA52, UBE2B, UBE2L6, UBL5, UCHL1, UFC1, UFM1, UQCR10, UQCRH, UQCRQ, URM1, USP53, VCAN, VCL, VDAC2, VGLL3, VKORC1, VPS25, WDR45, WDR83OS, XAF1, YBX1, YIF1A, YIF1B, YIPF2, YIPF5, YME1L1, YWHAZ, ZC3H15, ZCCHC17, ZCCHC7, ZEB1, ZFP36L1, ZMAT3, ZNF106, ZNHIT1, ZNRD2, ZYX
